Paper: PMC11796023
Gene lists read by software from the paper's tables and supplementary files (Rummagene). Names were converted to human gene symbols, whatever the organism studied; row order is not kept.

Column: 12967_2024_5899_MOESM1_ESM.docx-0-GeneSymbol
Genes (178): DPP4 CISD1 CDK5RAP2 CD52 CD40LG PDCD1LG2 CD302 CD72 CIZ1 CDIPT CD300C CLK2 YES1 CD74 ADPRM CD81 CACUL1 CD164 CD86 CDC42BPA CD3G ACD CDKAL1 CD96 CDC42SE1 CD46 LILRB2 CD3E CD14 CLK1 CISD2 CDC42EP4 CD8B2 CABLES1 CD48 LCK CDC42SE2 CD1C ARHGEF9 CD248 CD83 CCL21 CD200 EFNB3 CD180 CDC42EP5 KLRK1 CD80 AKT1 CD160 NDN CD1D CD7 CD55 TNFSF4 CLK4 CD163L1 MAP3K8 CD38 XTBD1 CD1E CDK5RAP3 CD27 FANCD2OS CABLES2 CCR7 CD59 CD37 FYN CDIN1 CDV3 BICDL2 CD109 EFNB1 CRPPA CD2BP2 CD300H INCA1 CD63 CD200R1 CD44 CD99L2 CDS2 KLRC4-KLRK1 CD53 CD8B CD19 CAV1 TNFSF14 CDS1 CD68 CD209 CD4 CCDC163 LILRB4 TVP23C-CDRT4 LGALS1 CD300E CD1B CD6 CD151 BCDIN3D CD82 CD79B CD244 CSK ATP5MF-PTCD1 BICD2 CD47 TLCD4-RWDD3 CD36 CD93 MNAT1 CDC42BPB CD300LG CD276 CD24 BICD1 CD226 EFNB2 CD2 CD2AP BCCIP CD40 LY75-CD302 CD79A LYN CKS1B CD207 CLK3 CDKN2AIP CKS2 CD300LF ICOS PTPN11 ECD CRACDL CD247 CD101 CD200R1L CDK5RAP1 TNFSF13B CD33 PIK3CA CDC42EP2 TIPARP BICDL1 CD9 CD5 CDC42EP1 PTPN6 CD34 FAN1 CD69 CD300LB CDC42EP3 CD58 CD99 CD320 CARD11 ARHGEF6 SRC CCL19 CD8A CD28 CDC42BPG CD274 CD22 CD3D CD163 CD84 TNFRSF14 TNFRSF13C CD300A VAV1 CISD3 C2CD2L CD70
